Gene lists read by software from the paper's tables and supplementary files (Rummagene). Names were converted to human gene symbols, whatever the organism studied; row order is not kept.

Genes (5): CEACAM6, LRRC15, PCMT1, ZG16B, ZIC2
Column: CAS-116-2640.nxml-TABLE_2-Molecule_type

Paper: PMC12485891
